Paper: PMC9069762
Source: Rummagene, which extracts columns of genes from supplementary tables. Genes are given as human symbols even where the study used another organism, and not in the table's order.

Column: 12916_2022_Article_2335.nxml--Closest_gene
Caption: on each psychiatric disorder, we performed the conditional FDR statistical analysis. A total of **1**  Shared risk loci between FTD and psychiatric disordersLINC01717; LINC01774JAK1CADM2AIF1NOTCH4HCG23;TSBP1-AS1BTNL2HLA-DRA;HLA-DRB5TAP2FOPNL;ABCC1ARHGAP27PLEKHM1CRHR1; LINC02210-CRHR1SPPL2CMAPT-AS1MAPTKANSL1NSFWNT3SLC32A1;ACTR5
Genes (13): ARHGAP27, NOTCH4, SPPL2C, PLEKHM1, JAK1, BTNL2, AIF1, MAPT, TAP2, NSF, KANSL1, CADM2, WNT3
